Gene lists read by software from the paper's tables and supplementary files (Rummagene). Names were converted to human gene symbols, whatever the organism studied; row order is not kept.

Genes (100): AIF1, ARHGAP15, C1QA, C1QB, CCL5, CCR1, CCR2, CCR7, CD163, CD2, CD3D, CD48, CD53, CD74, CORO1A, CSF2RB, CXCL10, CXCL11, CXCL9, DOCK2, FCER1G, FGL2, GBP1, GMFG, GZMA, GZMK, HCK, HCLS1, HFE, HLA-A, HLA-B, HLA-C, HLA-DMA, HLA-DMB, HLA-DOA, HLA-DOB, HLA-DPA1, HLA-DPB1, HLA-DQA1, HLA-DQA2, HLA-DQB1, HLA-DQB2, HLA-DRA, HLA-DRB1, HLA-DRB3, HLA-DRB4, HLA-DRB5, HLA-E, HLA-F, HLA-G, IFI30, IFI44, IFI44L, IFIT1, IFIT3, IGDCC3, IGSF1, IGSF11, IGSF21, IGSF22, IGSF5, IGSF6, IGSF8, IL10RA, IL2RG, IL7R, INPP5D, IRF8, ISLR2, ITGB2, KLRK1, LAIR1, LAPTM5, LCK, LST1, MNDA, MS4A4A, MS4A6A, MX1, OAS1, OAS2, OAS3, PIK3CD, PTPRC, RAC2, RNASE6, RSAD2, SAMSN1, SELL, SELPLG, SH2D1A, SLA, SLAMF1, SLC7A7, SLCO2B1, STAT1, STAT4, TAP1, TFEC, TYROBP
Column: CNS-26-309-s001.xlsx-Sheet1-Genes
Caption: genes14 that serve as surrogate markers of different immunological cell types were employed (Data **S1**)  Click here for additional data file

Genes (16): ADGRE2, ARG1, CD14, CD163, CD33, CD3E, CD4, CD8A, CEACAM8, CLEC10A, CSF1R, ELANE, FOXP3, MRC1, MSR1, NCAM1
Column: CNS-26-309-s002.xlsx-Sheet1-biomarker
Caption: 19 The specific biomarker genes of each immune cell type are displayed in Data **S2**  Click here for additional data file

Paper: PMC7081167
